Source: Rummagene, which extracts columns of genes from supplementary tables. Genes are given as human symbols even where the study used another organism, and not in the table's order.

Genes (16): EIF4H, ALDOA, YWHAZ, HSPA5, HSP90B1, GRB2, HSPA8, ANXA1, STMN1, LASP1, ARHGDIA, KCTD12, PCMT1, SYNCRIP, VIM, PSMB8
Column: 13567_2018_506_MOESM5_ESM.xlsx-B_miRNA-Protein_prediction-Target_protein
Caption: total, 39 366 miRNA–mRNA pairs were in silico predicted as functionally linked (Additional file **5**)  Additional file 5. miRNA target protein prediction. Prediction of targets from the differentially expressed miRNA (A) were integrated with proteomic data (B) and only negatively correlated miRNA-protein pairing (C) was used for further analysis

Genes (12): LCP1, ALDOA, LASP1, YWHAZ, ACTR3, HSPA5, HSPA8, PCMT1, HSPA1B, SYNCRIP, GNB1, GRB2
Column: 13567_2018_506_MOESM5_ESM.xlsx-B_miRNA-Protein_prediction-Unnamed_2

Genes (12): VIM, HSP90B1, PCMT1, LASP1, STMN1, FKBP4, ACTB, SYNCRIP, PSMB8, GNB1, PDIA3, PPID
Column: 13567_2018_506_MOESM5_ESM.xlsx-B_miRNA-Protein_prediction-Unnamed_3

Genes (6): VIM, PCMT1, RAN, HSP90B1, LASP1, ARHGDIA
Column: 13567_2018_506_MOESM5_ESM.xlsx-B_miRNA-Protein_prediction-Unnamed_4

Genes (13): VIM, SYNCRIP, ALDOA, PSMB8, YWHAZ, HSPA8, HSPA5, STMN1, HSP90B1, PPID, PCMT1, LASP1, GRB2
Column: 13567_2018_506_MOESM5_ESM.xlsx-C_miRNA-Protein_Pairing-Unnamed_1

Genes (7): SYNCRIP, ACTR3, HSPA5, VIM, PCMT1, FKBP4, ALDOA
Column: 13567_2018_506_MOESM5_ESM.xlsx-C_miRNA-Protein_Pairing-Unnamed_2

Paper: PMC5796392
